Paper: PMC11430443
Source: Rummagene, which extracts columns of genes from supplementary tables. Genes are given as human symbols even where the study used another organism, and not in the table's order.

Column: biomolecules-14-01056.nxml-Table_1-RBPs
Genes (11): CELF1, CIRBP, FTO, MBNL1, METTL3, PCBP2, RBFOX2, SF1, SRSF4, SRSF5, ZRSR2

Column: biomolecules-14-01056.nxml-Table_2-RBPs
Genes (16): CELF1, CIRBP, ELAVL1, FUS, IGF2BP2, LIN28A, LUC7L3, MITF, RBFOX2, RBM15, RBM20, RBM25, SRSF10, SRSF3, TARDBP, YTHDF2
